Paper: PMC4414679
Source: Rummagene, which extracts columns of genes from supplementary tables. Genes are given as human symbols even where the study used another organism, and not in the table's order.

Column: NIHMS642458-supplement-7.xlsx-70_genes-70_GENES
Caption: was observed (Figures S1D and S1E), without evidence for interaction of other confounding factors (**Table S1**)
Genes (68): GRIN2A, HLA-DQB1, HLA-DRB3, CNTN5, CNTNAP5, MUSTN1, SYP, CNTNAP4, CACNA2D1, GRIN1, CSMD1, GRIN2D, CACNA1D, CACNA1C, CNTN1, GRIN2B, GAD1, STIMATE, CNTNAP2, ZFPM2, MMP16, CACNB1, CCDC68, KCNF1, NRXN1, TNIK, SYN1, HLA-DRA, CACNA2D4, REST, EGR1, CNTNAP3, TNR, TENM4, NFASC, ANK2, HLA-DRB1, FAM162A, NEUROD2, ZNF804A, FMR1, SYT12, BDNF, TNNC1, ANK3, SCN2A, TJP2, NEUROD1, CLDN11, DPYD, ITIH4, AS3MT, NRGN, CTNND1, CNTNAP1, CACNB3, PTPRT, SYNE1, CNTN3, CNTN2, PVALB, SCN10A, FOS, SCN8A, MEF2C, TNC, CSMD2, TCF4

Column: NIHMS642458-supplement-12.xlsx-Sheet1-OFFICIAL_GENE_SYMBOL
Caption: to neuronal development, differentiation and synaptic plasticity were among the top significant results (Tables S3–**S6**)
Genes (24): PNOC, NOS1, SLC6A1, ATP1A2, HTR2C, PDE7B, KCNK3, ASIC2, NPTX1, SYN2, GLRA3, STX1A, MBP, SYT1, SCN2B, GRM7, CACNA1E, NECTIN1, GABBR2, TMOD2, KCNQ3, KCNN3, GABRA3, PCLO

Column: NIHMS642458-supplement-10.xlsx-Sheet1-OFFICIAL_GENE_SYMBOL
Genes (28): FOXG1, NR4A2, NUMBL, RELN, ONECUT2, CDKN1C, TP73, BCL2, PPP1R9B, SEMA4F, NECTIN1, BCL11B, GAS1, MAP2K1, ALCAM, PTPRM, RET, GNAO1, CNTN2, CNTNAP2, NTN4, ANK3, PARD6B, NEUROD2, DCX, NOTCH1, EFNB1, RTN4RL1

Column: NIHMS642458-supplement-11.xlsx-Sheet1-OFFICIAL_GENE_SYMBOL
Genes (33): NR4A2, NUMBL, CNTN2, CUX1, JAG1, GAS1, SMAD4, NOTCH1, ANK3, FOXG1, RORA, BCL11B, CDKN1C, PARD6B, DCX, NECTIN1, WNT1, PTPRM, CNTNAP2, ALCAM, RTN4RL1, EFNB1, PPP1R9B, BCL2, SEMA4F, RELN, NTN4, GNAO1, TP73, ONECUT2, NEUROD2, MAP2K1, RET
